Source: Rummagene, which extracts columns of genes from supplementary tables. Genes are given as human symbols even where the study used another organism, and not in the table's order.

Genes (24): ANKRD18A C2orf15 CAPN3 CILP2 FAM47E FAM47E-STBD1 GATAD2A GNL3 HAPLN4 KRABD1 LRRC57 MARCHF2 MTARC2 MUSTN1 NDUFB8 NISCH PACS1 PC RIN1 SF3B2 SNURF STIMATE ZFP41 ZNF14
Column: 13073_2022_Article_1057.nxml--Ensembl_gene_id
Caption: (uncorrected P < 0.05) in the brains of BD cases compared with controls (Table **2**)  Differentially expression analysis of genes (eQTL genes) associated with the identified functional SNPsNISCHSF3B2CAPN3MARCHF2ZNF14MTARC2CILP2GNL3NDUFB8GATAD2APCRIN1PACS1ANKRD18ALRRC57ZFP41HAPLN4FAM47ESNX29P2TMEM110DHRS4-AS1KRBOX1Y_RNARP11-867G23.10MUSTN1C2ORF15SNURF

Genes (22): ANKRD18A CAPN3 CILP2 FAM47E GATAD2A GNL3 HAPLN4 KRABD1 LRRC57 MARCHF2 MTARC2 MUSTN1 NDUFB8 NISCH PACS1 PC RIN1 SF3B2 SNURF STIMATE ZFP41 ZNF14
Column: 13073_2022_Article_1057.nxml--Gene_name

Genes (12): CATSPER1 GATAD2A HDAC5 HROB ITIH1 PACS1 PLEKHO1 RCE1 SF3B2 STARD9 UQCC5 VPS45
Column: 13073_2022_1057_MOESM1_ESM.docx-3-Table_S4_16_TF_binding-disrupting_SNPs_used_in_this_study_5
Caption: the reagents and kits used in this study is provided in the Additional file **1**  Additional file 1: Supplementary Tables S2-S5 and Supplementary Figures S1-S5

Genes (49): ANP32E ASB16 ATXN7L3 B4GAT1 BAP1 CAPN3 CD248 CDAN1 CILP2 GATAD2A GLT8D1 GLYCTK GNL3 HAPLN4 HAUS2 HDAC5 HROB ITIH4 LRFN4 LRRC57 MUSTN1 NEK4 NISCH PACS1 PC PLEKHO1 POC1A PPM1M PTPRCAP RAB1B RIN1 RPRD2 SF3B2 SFMBT1 SPCS1 STIMATE TARS2 TM6SF2 TMUB2 TOP6BL TSSK6 VPS39 VPS45 YIF1A YJEFN3 ZNF101 ZNF106 ZNF14 ZNRD2
Column: 13073_2022_1057_MOESM2_ESM.xlsx-S6-Unnamed_1
Caption: For each risk locus, we extracted SNPs in LD (r**2**)  Additional file 2: Supplementary Table S1, Supplementary Tables S6-S9

Genes (21): CDAN1 GATAD2A GLT8D1 GNL3 HAPLN4 ITIH4 LRRC57 NEK4 NISCH PACS1 PC PPM1M SF3B2 SFMBT1 STIMATE TARS2 TOP6BL TSSK6 VPS39 YIF1A ZNF14
Column: 13073_2022_1057_MOESM2_ESM.xlsx-S7-Unnamed_1
Caption: For each risk locus, we extracted SNPs in LD (r**2**)  Additional file 2: Supplementary Table S1, Supplementary Tables S6-S9

Genes (7): GATAD2A GLT8D1 NEK4 PACS1 PPM1M TOP6BL YIF1A
Column: 13073_2022_1057_MOESM2_ESM.xlsx-S8-Unnamed_1
Caption: For each risk locus, we extracted SNPs in LD (r**2**)  Additional file 2: Supplementary Table S1, Supplementary Tables S6-S9

Paper: PMC9121601
